Paper: PMC8462061
Source: Rummagene, which extracts columns of genes from supplementary tables. Genes are given as human symbols even where the study used another organism, and not in the table's order.

Column: CCR3-9-e04868-s001.docx-0-HLA_gene
Caption: Genetic testing was completed via the Detect Hereditary Pancreatic Cancer Program, which includes MEN**1**  Supplementary Material  Click here for additional data file
Genes (8): HLA-DQA1 HLA-DPA1 HLA-A HLA-DQB1 HLA-DRB1 HLA-B HLA-C HLA-DPB1
